Gene lists read by software from the paper's tables and supplementary files (Rummagene). Names were converted to human gene symbols, whatever the organism studied; row order is not kept.

Genes (36): ATP5MK ATP5PD COX5A COX5B COX6C COX7A2 COX7C CYC1 MT-ATP6 MT-ATP8 MT-CO2 MT-CYB MT-ND2 MT-ND3 MT-ND5 NDUFA10 NDUFA12 NDUFA5 NDUFA7 NDUFB10 NDUFB3 NDUFB7 NDUFB8 NDUFB9 NDUFC2 NDUFS1 NDUFS4 NDUFS5 NDUFS6 NDUFV1 NDUFV2 NDUFV3 SDHC UQCRB UQCRC1 UQCRC2
Column: NIHMS1671962-supplement-1671962_SourceData_Fig7.xlsx-Fig_7c-Unnamed_1; NIHMS1671962-supplement-1.xlsx-Supplementary_Table_6-Unnamed_62
Caption: a poor outcome when pooling both geographical sites (P = 0.0191) (Fig. 1c and **Supplementary Table 1**)

Genes (43): ATP4A ATP6V0B ATP6V0D1 ATP6V0E1 ATP6V1B2 ATP6V1C1 ATP6V1C2 ATP6V1D ATP6V1F ATP6V1H COX4I1 COX5B COX6A1 COX7A2 COX8A COXFA4L2 NDUFA11 NDUFA6 NDUFA8 NDUFA9 NDUFAB1 NDUFB2 NDUFB6 NDUFB8 NDUFB9 NDUFC1 NDUFS1 NDUFS3 NDUFS4 NDUFS5 NDUFS6 NDUFV2 NDUFV3 PPA2 SDHA SDHC SDHD UQCR10 UQCR11 UQCRC2 UQCRFS1 UQCRH UQCRHL
Column: NIHMS1671962-supplement-1671962_SourceData_Fig1.xlsx-Fig_1d-SYMBOL; NIHMS1671962-supplement-1671962_SourceData_ExtData_Fig1.xlsx-Fig_S1a-Leading_edge_genes

Genes (288): ABCD1 ABHD6 ACTMAP ACYP2 ADAR ADARB1 ADAT2 ADCK1 AKR1C3 ALDOB ALKBH1 ALKBH7 AMBRA1 ANXA3 AP1B1 APOB ARB2A ARL13B ARL14EP ASPM ATAD3A ATAT1 ATP9B B4GALT1 BAK1 BBS7 BET1L BIN3 BMP1 BNIP3L BRCA1 BTBD2 C14orf119 C9orf40 CACTIN CAMK2D CAP1 CCDC14 CD226 CD63 CDCA3 CDH2 CDT1 CENPB CENPO CEP63 CFAP410 CHD7 CHPF CLCC1 CLEC11A CLUH CNMD COL6A1 CORO1B CORO2A CRLF3 CROCC CRTC3 CRYZL1 DAXX DDX60L DECR2 DERL2 DHRS2 DSG1 DSG2 DUSP11 EDEM1 EHBP1 ELOVL4 EME1 EOMES EPC1 EPG5 ESPL1 EXOC6 F13A1 F8 FANCA FBLN1 FBRSL1 FBXO33 FBXW11 FIG4 FIGNL1 FKBP7 FYTTD1 G6PD GABPB1 GCC1 GLMP GON4L GPBP1L1 GPT2 GRAMD1A GRPEL2 GZMM HAUS2 HBA2 HJURP HMOX2 HNRNPR ID1 IFT140 IKZF1 INPP5B ISL2 ITFG1 ITPKC JADE1 JADE3 JARID2 JMJD4 KATNAL1 KBTBD11 KBTBD6 KIF14 KLHL22 KPRP KRT5 LPL LRRC1 LSM11 MAN1A1 MAPRE3 MBOAT2 MED13L MEGF9 MIEF1 MIMS1 MINDY3 MIS18BP1 MPRIP MPV17 MRM2 MRS2 MT-CO3 MT-CYB MTMR12 MUC16 MUS81 MXRA7 MYPN MYSM1 NAA38 NBEA NET1 NFYA NR3C1 NSMAF NT5DC3 NUDT9 NUFIP1 NUMB ODR4 OGN OLFML3 P2RY8 PAFAH2 PBX2 PDCD7 PDS5B PFKFB3 PGGHG PHF10 PHF19 PHF23 PLA2G15 PMM1 POGK POGLUT2 POLE2 POT1 POTEF POTEI PPM1D PRG4 PRPF18 PRRC2B PWWP2A PYURF QPCTL RAB39B RAB3IP RALGAPA2 RANGRF RAP1A RBM26 RBM4B RCC1L RFXAP RGP1 RNPC3 RPGR RPS6 RPTOR RSAD1 RSL24D1 S100A1 SAC3D1 SCRN2 SDR9C7 SENP6 SESN2 SH3BP5 SIAE SIK2 SIN3B SIPA1 SIRT3 SIX6 SKA3 SKAP1 SLC12A1 SLC27A1 SLC39A10 SLC39A11 SLC39A7 SLC5A3 SLIT2 SMC1B SMCR8 SNRNP35 SNX24 SNX30 SNX4 SPP2 SPTY2D1 STAT4 STXBP5 SUMO3 SV2A SVEP1 TACC2 TAGLN3 TANGO6 TAX1BP1 TBC1D7 TGFBI TM2D2 TMEM102 TMEM126B TMEM179B TMEM237 TMEM97 TMTC3 TNRC6C TOP2B TRIM13 TRIM22 TRIM41 TROAP TRUB2 TSC1 TTC17 TTC19 TUBGCP6 TXNRD3 UAP1L1 UBA7 UBAP1 UBN1 ULK1 ULK3 UQCR11 USP4 UTP3 UXT WDR24 WDR35 WEE1 XPR1 ZBED3 ZBTB11 ZC3H14 ZC3HAV1 ZDHHC20 ZDHHC3 ZFAND1 ZNF101 ZNF460 ZNF581 ZNF687 ZNF740 ZNF787 ZNF8 ZSWIM8
Column: NIHMS1671962-supplement-1.xlsx-Supplementary_Table_4-Unnamed_72
Caption: a poor outcome when pooling both geographical sites (P = 0.0191) (Fig. 1c and **Supplementary Table 1**)

Genes (189): ABI3 ACY1 ADAM9 ADAT2 AGFG2 ARID3B ATG16L1 ATM AURKA BACC1 BAP1 BCLAF1 BICD1 C1D C2CD3 CALCOCO1 CASC3 CBLL1 CCDC14 CCDC92 CDYL CENPF CENPK CENPO CHAF1A CIBAR1 CLOCK CNTRL CREG1 CSGALNACT2 CTH DDX60L DHRS11 DPF3 E2F1 EAF1 EDRF1 ELOVL4 ELP5 ERCC1 ESCO2 ESPL1 ETFRF1 EVL EXOC6 FAM219A FAM32A FARP2 FBXW11 FBXW9 FLT1 FLYWCH2 G6PD GABPB1 GALNS GCC1 GCH1 GEMIN6 GEMIN7 GLB1 GSPT2 GSTM4 GTSF1 HAUS2 HAX1 HBA2 HJURP HLCS HMGA1 HMMR HNRNPM HNRNPR HYPK ICE1 IKZF1 INCENP JAK1 KIF14 KIR3DL2 KLHL22 KNSTRN KRT35 LAPTM5 LEPROTL1 LIME1 LRRC42 LYSMD3 MAGOH MGAT5 MRM2 MRPL34 MT-CYB MTMR12 MXRA7 MYO18A MYPOP NAA38 NADK NAGPA NDC80 NOTCH1 NSMCE2 NUSAP1 OASL OTUD5 PAG1 PAGR1 PCBD1 PCBP2 PCLAF PDCD7 PEX7 PHF14 PHRF1 PJA2 POLR3D POLR3G PPP3CA PTPRA PUDP PXN PYGL PYROXD1 R3HCC1 RBFA RBM48 RFX3 RFX7 RFXAP RGP1 RHBDD1 RHBDD2 RIPOR2 RNASEL RNF130 RNF170 RNPC3 RSL24D1 SERF2 SESN2 SFT2D3 SFXN2 SGO2 SIN3B SLC16A7 SLC39A11 SLC4A4 SMARCAL1 SNAPC1 SPTBN4 STX16 SUV39H1 TAX1BP1 TBC1D7 TDRD3 TECPR2 TINF2 TK2 TMEM237 TMEM263 TMEM63A TMEM65 TNRC6C TOMM40L TPX2 TRMT2B TROAP TTC13 TTC19 TUBGCP5 TXNRD3 UBR3 USP20 USP42 UTP3 VCL WDR20 YEATS4 ZBTB10 ZCCHC7 ZFTRAF1 ZFX ZHX2 ZNF106 ZNF460 ZNF581 ZNF593 ZNF740 ZNF771
Column: NIHMS1671962-supplement-1.xlsx-Supplementary_Table_4-Unnamed_84
Caption: a poor outcome when pooling both geographical sites (P = 0.0191) (Fig. 1c and **Supplementary Table 1**)

Genes (132): ABLIM1 ACYP2 AGGF1 AKAP11 ALAS1 ALKBH4 ANAPC10 AP3B2 APOC3 ATG4A AZI2 BAK1 BCL11A BGN BHMT BIN3 BRD9 CAMK1D CAP1 CAPN5 CD226 CENPN CEP164 CHPF CLCC1 CLEC11A CLUH CMIP CNIH1 CNMD COL18A1 COL6A1 COX20 CRTC3 CRYZL1 CSNK1G1 CYBA DCTN6 DDHD2 DHRS2 DIPK2A DMAC2L DNAJB2 DNAJC1 DNLZ DSG2 EEF2KMT ERO1B FAM20B FBLN1 FBLN2 FBRSL1 FOXRED2 FRYL FUT4 GEN1 GGNBP2 GLMP GRPEL2 GTPBP2 GXYLT1 HLA-B ID3 INO80 ITGB2 KPRP LATS1 LPCAT2 LPGAT1 LPL LRCH1 LRRC41 MAN1A1 MANBA MANEA MED13L MFSD11 MOB3A MRPL51 MTERF4 MTNAP1 MTO1 MUS81 MVB12A NDUFB8 ODR4 PALD1 PAWR PCBD2 PCOLCE2 PDSS1 PFKFB3 PLA2G15 PLCL2 PYURF QSOX1 RAB33B RAB6B RAD51AP1 RTN4IP1 SCRN2 SDF2 SELENOO SFR1 SH3PXD2B SHPRH SLC11A2 SLC25A15 SLC25A32 SLC35A1 SLC41A3 SLC66A2 STARD7 STOM TADA1 TANGO6 TBC1D10C TBPL1 TMEM97 TMT1A TOR2A TRIM22 TRUB2 TUBAL3 TUBGCP6 UBE2T UCK1 VANGL1 WDR19 WDR24 YIF1A ZNF668
Column: NIHMS1671962-supplement-1.xlsx-Supplementary_Table_4-Unnamed_96
Caption: a poor outcome when pooling both geographical sites (P = 0.0191) (Fig. 1c and **Supplementary Table 1**)

Genes (176): ABCD1 ACTMAP ADARB1 ADAT2 ADCK1 AKR1C3 ALDOB APOB ARB2A ARL13B ATP9B BBS7 BMP1 BRCA1 C14orf119 CACTIN CAMK2D CCDC14 CDT1 CENPB CENPO CEP63 CFAP410 CORO1B CORO2A CRLF3 DAXX DDX60L DECR2 DSG1 DUSP11 EDEM1 ELOVL4 EME1 EPC1 EPG5 ESPL1 EXOC6 F13A1 F8 FANCA FBLN1 FBRSL1 FBXO33 FBXW11 FKBP7 FYTTD1 G6PD GABPB1 GCC1 GON4L GPT2 GRAMD1A HAUS2 HBA2 HJURP HMOX2 HNRNPR IFT140 IKZF1 ISL2 ITFG1 ITPKC JMJD4 KBTBD11 KBTBD6 KIF14 KLHL22 KRT5 LRRC1 LSM11 MAPRE3 MBOAT2 MIEF1 MINDY3 MIS18BP1 MPRIP MRS2 MT-CYB MTMR12 MUC16 MXRA7 MYSM1 NAA38 NBEA NET1 NFYA NR3C1 NSMAF NUFIP1 NUMB OLFML3 P2RY8 PAFAH2 PBX2 PDCD7 PDS5B PGGHG PHF10 POGK POGLUT2 POTEF POTEI PPM1D PRG4 PWWP2A QPCTL RAB39B RAB3IP RALGAPA2 RANGRF RAP1A RBM26 RCC1L RFXAP RGP1 RNPC3 RPS6 RPTOR RSAD1 RSL24D1 S100A1 SAC3D1 SENP6 SESN2 SH3BP5 SIAE SIK2 SIN3B SIPA1 SKA3 SKAP1 SLC27A1 SLC39A10 SLC39A11 SLC39A7 SMCR8 SNRNP35 SNX30 SNX4 SPTY2D1 STAT4 STXBP5 TACC2 TAGLN3 TAX1BP1 TBC1D7 TMEM102 TMEM126B TMEM179B TMEM237 TNRC6C TOP2B TRIM41 TROAP TSC1 TTC19 TUBGCP6 TXNRD3 UAP1L1 UBAP1 UBN1 ULK1 ULK3 UTP3 UXT ZBED3 ZBTB11 ZC3HAV1 ZDHHC3 ZFAND1 ZNF460 ZNF581 ZNF740 ZNF787 ZNF8
Column: NIHMS1671962-supplement-1.xlsx-Supplementary_Table_4-Unnamed_108
Caption: a poor outcome when pooling both geographical sites (P = 0.0191) (Fig. 1c and **Supplementary Table 1**)

Genes (112): ABHD6 ACYP2 ADAR ALKBH1 ALKBH7 AMBRA1 ANXA3 AP1B1 ARL14EP ASPM ATAD3A ATAT1 B4GALT1 BAK1 BET1L BIN3 BNIP3L BTBD2 C9orf40 CAP1 CD226 CD63 CDCA3 CDH2 CHD7 CHPF CLCC1 CLEC11A CLUH CNMD COL6A1 CROCC CRTC3 CRYZL1 DERL2 DHRS2 DSG2 EHBP1 EOMES FIG4 FIGNL1 GLMP GPBP1L1 GRPEL2 GZMM ID1 INPP5B JADE1 JADE3 JARID2 KATNAL1 KPRP LPL MAN1A1 MED13L MEGF9 MIMS1 MPV17 MRM2 MT-CO3 MUS81 MYPN NT5DC3 NUDT9 ODR4 OGN PFKFB3 PHF19 PHF23 PLA2G15 PMM1 POLE2 POT1 PRPF18 PRRC2B PYURF RBM4B RPGR SCRN2 SDR9C7 SIRT3 SIX6 SLC12A1 SLC5A3 SLIT2 SMC1B SNX24 SPP2 SUMO3 SV2A SVEP1 TANGO6 TGFBI TM2D2 TMEM97 TMTC3 TRIM13 TRIM22 TRUB2 TTC17 UBA7 UQCR11 USP4 WDR24 WDR35 WEE1 XPR1 ZC3H14 ZDHHC20 ZNF101 ZNF687 ZSWIM8
Column: NIHMS1671962-supplement-1.xlsx-Supplementary_Table_4-Unnamed_120
Caption: a poor outcome when pooling both geographical sites (P = 0.0191) (Fig. 1c and **Supplementary Table 1**)

Genes (30): COX5B COX7A2 COX7C DMAC2L MT-CO2 MT-CO3 MT-ND1 MT-ND3 MT-ND4 MT-ND5 NDUFA12 NDUFA2 NDUFA5 NDUFA7 NDUFA9 NDUFB2 NDUFB3 NDUFB4 NDUFB7 NDUFB8 NDUFS1 NDUFS2 NDUFS4 NDUFS8 NDUFV1 NDUFV2 NDUFV3 UQCR11 UQCRB UQCRQ
Column: NIHMS1671962-supplement-1.xlsx-Supplementary_Table_5-Supplementary_Table_5_Expression_change_of_OXPHOS-related_proteins
Caption: a poor outcome when pooling both geographical sites (P = 0.0191) (Fig. 1c and **Supplementary Table 1**)

Genes (83): ABHD3 ADAM17 ADAMTS13 BOLA3 C6orf47 CD3G CDC123 CDC50A CDR2L COA5 COL6A1 COX5B COX7A2 COX7C COXFA4 CSPP1 CYTH1 EIF4B ETNK1 F13A1 FAM174B FASTKD5 FBXO21 FN1 GIMAP2 GINS2 GK5 H1-4 HEXD HLA-C HMGN3 HNRNPC HNRNPD HSBP1 IPO9 ISX KLHL26 LDHA MACROD1 MAFG MAGEE1 MAP3K1 MAP4 MATR3 MCUB MED28 METAP2 MLLT11 MLXIP MT-ATP6 MT-CO2 MT-CYB MT-ND2 NAP1L1 NCOR2 NDFIP1 NDUFA12 NDUFA7 NDUFB7 NDUFS4 NDUFV3 NUCB1 OSGEPL1 PET100 PRPF40A PSMA8 RALGAPA1 SPP2 SRRD STAU1 TAF9B TAPBP TASP1 TOR1AIP2 UBE2E1 UBE2E3 UBE2L6 UBLCP1 UCHL5 UTP14C YY1AP1 ZNF654 ZSCAN22
Column: NIHMS1671962-supplement-1.xlsx-Supplementary_Table_6-Unnamed_35
Caption: a poor outcome when pooling both geographical sites (P = 0.0191) (Fig. 1c and **Supplementary Table 1**)

Genes (204): ABI3 ABLIM1 ACYP2 ADAR ADARB1 ADAT2 AKAP11 AKR1C3 AMBRA1 ANXA3 AP3B2 APOC3 ARL13B B4GALT1 BAK1 BAP1 BICD1 BIN3 BRD9 BTBD2 CAMK2D CAP1 CCDC14 CCDC92 CD226 CD63 CDCA3 CDH2 CDYL CENPB CENPO CHAF1A CHPF CLCC1 CLEC11A CLUH CNIH1 CNMD COL6A1 COX20 CRTC3 CRYZL1 DCTN6 DDHD2 DDX60L DERL2 DHRS11 DHRS2 DMAC2L DNLZ DPF3 DSG2 ELOVL4 ELP5 ESPL1 EXOC6 FANCA FBLN1 FBLN2 FBRSL1 FBXO33 FBXW11 FLT1 FOXRED2 FRYL G6PD GABPB1 GCC1 GEN1 GLMP GPT2 GRPEL2 GTPBP2 HAUS2 HBA2 HJURP HLA-B HLCS HNRNPM HNRNPR ID1 ID3 IKZF1 INCENP INO80 INPP5B KBTBD6 KIF14 KIR3DL2 KLHL22 KNSTRN KPRP LATS1 LPCAT2 LPGAT1 LPL LRCH1 LRRC1 MAN1A1 MANEA MAPRE3 MED13L MIMS1 MOB3A MPRIP MRM2 MRPL34 MRPL51 MT-CO3 MT-CYB MTERF4 MTMR12 MTO1 MUS81 MXRA7 NAGPA NDC80 NSMCE2 NT5DC3 NUDT9 OASL ODR4 OLFML3 PAGR1 PALD1 PAWR PCOLCE2 PDCD7 PDSS1 PFKFB3 PHF19 PHF23 PJA2 PLA2G15 PLCL2 POLR3D POLR3G POT1 POTEI PPM1D PYROXD1 PYURF RAB39B RFX7 RFXAP RGP1 RHBDD1 RIPOR2 RNASEL RNPC3 RSL24D1 SCRN2 SESN2 SHPRH SIN3B SIX6 SKA3 SLC35A1 SLC39A10 SLC39A11 SLC41A3 SLC4A4 SLC66A2 SLIT2 SNAPC1 STARD7 STX16 SUV39H1 SV2A TANGO6 TAX1BP1 TBC1D10C TBC1D7 TDRD3 TGFBI TMEM179B TMEM237 TMEM97 TMT1A TNRC6C TRIM13 TRIM22 TRMT2B TROAP TRUB2 TTC19 TUBGCP6 TXNRD3 UBA7 UBAP1 UBR3 UCK1 UTP3 WDR24 WEE1 ZBTB10 ZC3HAV1 ZCCHC7 ZDHHC20 ZNF460 ZNF581 ZNF668 ZNF740 ZNF8
Column: NIHMS1671962-supplement-1671962_SourceData_Fig4.xlsx-Fig_4b-Gene_names

Genes (28): COX5B COX7A2 DMAC2L MT-CO2 MT-CO3 MT-ND1 MT-ND4 MT-ND5 NDUFA12 NDUFA2 NDUFA5 NDUFA7 NDUFA9 NDUFB2 NDUFB3 NDUFB4 NDUFB7 NDUFB8 NDUFS1 NDUFS2 NDUFS4 NDUFS8 NDUFV1 NDUFV2 NDUFV3 UQCR11 UQCRB UQCRQ
Column: NIHMS1671962-supplement-1671962_SourceData_Fig4.xlsx-Fig_4d-Unnamed_1

Paper: PMC8087183
